Gene lists read by software from the paper's tables and supplementary files (Rummagene). Names were converted to human gene symbols, whatever the organism studied; row order is not kept.

Genes (9): CD34, CDX2, KRT7, MME, MUC2, MUC5AC, MUC6, PDPN, TP53
Column: cro-0007-0611.nxml--Product_name
Caption: As noted above, the tumor was positive by immunohistochemistry for CD**1**  Primary antibodies used in the studyCK7CK20HMW keratinEMACD10MUC2CDX2MUC5ACMUC6D2-40CD34E-cadherinKi-67P53

Paper: PMC4209268
